Paper: PMC13791614
Gene lists read by software from the paper's tables and supplementary files (Rummagene). Names were converted to human gene symbols, whatever the organism studied; row order is not kept.

Column: v1.xml-Table_3-Human_gene
Genes (150): NEK6, EGR2, UBE2B, KDM5C, USP16, GRIA1, HDAC8, KAT2A, PRKG1, NGFR, CIITA, DZIP3, ASH1L, RELN, TIMP1, KDM4A, KLF10, RGS2, KAT7, PRMT7, GRM8, CEBPD, KAT5, ARC, ADAM10, PPP1CA, GRM4, SETD3, GRIA3, CAMK2A, MYSM1, PIM1, GRM5, KIF17, NCOA3, GNAI1, SETD5, GRM7, USP21, PRKCA, PAK1, NCOA1, KMT5B, SETD4, RHEB, SETDB1, PRMT3, CEBPB, DNMT1, KDM4C, PRMT8, PLCG1, HDAC9, KAT6B, RAB3A, GRIN2B, RNF2, AURKA, GRIN2D, ADCY8, CREM, EGR4, HDAC3, JUNB, PRMT2, SETD6, RPS6KA5, SETD1B, KDM5B, PPP3CA, KMT5A, HDAC11, SETD7, FOS, PCDH8, EPHB2, HDAC4, PRMT5, CREB1, SETD2, RNF20, CDYL, SUV39H1, HDAC10, KAT14, BDNF, NSD2, CAMK2G, GRIP1, IGF1, CNR1, KAT6A, KMT2E, PICK1, HDAC2, SRF, NPTX2, GRM3, GRM2, PPP2CA, HAT1, KAT8, NFKB1, GRIA2, SETDB2, HOMER1, USP22, GRIN2C, KDM1A, NTRK2, RELA, GRIN2A, SETD1A, SIRT1, DNMT3A, HDAC6, INHBA, NCAM1, YWHAQ, SMYD3, NSD1, PRMT1, JUN, NCOA6, PRMT6, ESCO1, SYNPO, PPP1CC, GABRA5, AKT1, UBE2A, HDAC7, HDAC5, EGR1, KDM6B, NTF3, MMP9, ADCY1, DOT1L, GRIA4, GRIN1, GRM1, HDAC1, RPS6KA3, NGF, PRKCG, KMT2C, EGR3, KAT2B, EHMT2
